Paper: PMC12387631
Gene lists read by software from the paper's tables and supplementary files (Rummagene). Names were converted to human gene symbols, whatever the organism studied; row order is not kept.

Column: life-15-01296.nxml-Table_1-Product_Name
Genes (6): GAPDH, GLI1, PTCH1, SHH, SMO, JAG1
